Paper: PMC7176074
Source: Rummagene, which extracts columns of genes from supplementary tables. Genes are given as human symbols even where the study used another organism, and not in the table's order.

Column: Table_7.XLSX-AvsE-Unnamed_5
Caption: 39 lncRNAs were obtained, including retrotransposon-like 1 (RTL1) and insulin-like growth factor 2 (IGF2) (**Supplementary Table S7**)  Muscle growth-associated differentially expressed lncRNAs and their target genes in each group  Click here for additional data file
Genes (14): CHRNA1 IGF1 CASP9 PAX7 RTL1 IFNAR1 CDKN1A MAX COL1A2 IGF2 BCL6 BCL2 TNNI2 JSRP1

Column: Table_7.XLSX-MvsE-Unnamed_5
Genes (16): BCL2 COL1A2 PIK3R3 ITGB3 PAX7 CREB5 MCL1 MEF2C GNG2 LPAR3 MGLL RTL1 LIPE VASP EPHA2 ACTB

Column: Table_4.XLSX-M-vs-A-lncRNA-Unnamed_27
Caption: In this study, we identified a total of 407 DElncRNA transcripts (Figure 3A and **Supplementary Table S4**)  List of differentially expressed lncRNAs from four skeletal muscle developmental stages  Click here for additional data file
Genes (30): USP47 IL12RB2 PPP1R3A CRTAC1 WBP4 KLHDC2 CREG1 IL23R MYO1G DEF6 CAMSAP2 SLC25A33 ELL ARRDC3 RPS29 ST3GAL1 DNMBP ADGRG6 TEX14 FOXP1 MGAT2 SIRT4 AGTPBP1 DUSP8 ARMC12 CREB5 MYO5A NEMF KLHL6 MAX
